Paper: PMC12476820
Gene lists read by software from the paper's tables and supplementary files (Rummagene). Names were converted to human gene symbols, whatever the organism studied; row order is not kept.

Column: wjsc-17-9-109102.nxml-Table_2-HOX_genes
Genes (7): HOXA2, HOXA5, HOXA9, HOXB13, HOXB7, HOXC8, HOXD10

Column: wjsc-17-9-109102.nxml-Table_6-HOX_genes
Genes (14): HOXA1, HOXA10, HOXA11, HOXA13, HOXA2, HOXA3, HOXA5, HOXA7, HOXA9, HOXB13, HOXB5, HOXB7, HOXC13, HYCC1

Column: wjsc-17-9-109102.nxml-Table_8-HOX_genes
Genes (7): GC, HYCC1, MEIS1, MEIS2, MEIS3, PKNOX1, PKNOX2
